Paper: PMC7232018
Gene lists read by software from the paper's tables and supplementary files (Rummagene). Names were converted to human gene symbols, whatever the organism studied; row order is not kept.

Column: main.nxml--Mutated_gene
Caption: role of lysosomes for neuronal survival was first evidenced by the investigation of LSDs (**Table 1**)  Main alterations in lysosome function and autophagy pathways observed in a subset of rare neurodegenerative diseasesGLB1GNPTABTRPML1GBA1GLACLN3CLN7CLN8CTSDPGRN(loss of function)PGRN(haploinsufficiency)ATP13A2ATP6AP2NPC1NPC2SQSTM1Ubiquilin-2OPTNTBK1HTTATG5(missense)WDR45TECPR2AP4S1, AP4M1, AP4B1, AP4E1C9ORF72TARDBPFUSSOD1SCA3SCA7ALS2VCPCHMP2BDCTN1RAB7 point mutationsEPG5SNX14ATN1SPG11SGP15SPG48FIG4
Genes (34): ALS2, AP5Z1, ATG5, ATN1, ATP13A2, ATP6AP2, ATXN3, ATXN7, CHMP2B, CLN3, CLN8, CTSD, DCTN1, EPG5, FIG4, FUS, GBA1, GLA, GLB1, GNPTAB, GRN, HTT, MCOLN1, MFSD8, OPTN, SNX14, SOD1, SPG11, SQSTM1, TARDBP, TBK1, TECPR2, VCP, WDR45
